Paper: PMC7668206
Source: Rummagene, which extracts columns of genes from supplementary tables. Genes are given as human symbols even where the study used another organism, and not in the table's order.

Column: peerj-08-10075-s003.xlsx-Sheet1-cis_target_mRNA
Caption: of DElncRNAs at D18 vs D0. Total 338 DElncRNAs had 289 mRNAs target genes (**File S3**)  lncRNA cis target mRNAs  Click here for additional data file
Genes (279): NEDD1, UNC93A, MATR3, FABP2, OIP5, SINHCAF, CCN2, PRRT3, PINK1, SIPA1L2, MCM3AP, HOXA4, ACTRT3, DEDD2, MRPL37, FZD10, CCAR1, PRDM8, RPS15, DUSP4, TLR5, ICAM3, ALPK2, IGF2, A2ML1, NTN3, FAAP20, PIWIL1, KLF11, NT5C, P4HTM, LONRF1, AKAP1, USP22, MEF2C, CYP2A6, ADCY8, ARMCX3, CLUH, FGD5, NCF1, WDR45B, SLC16A1, SLITRK5, GHITM, TMEM154, FZD7, TEAD4, MAP2, PRDX2, FUT4, NBPF9, BLID, PCSK1, ZEB1, ZNF281, TPM4, SPDYE1, IGSF21, VPS29, CDK2, TRIM42, KLHL1, TMEM114, INSIG1, MRPS11, GJD3, CHMP6, LINC02210-CRHR1, ATP5MGL, MPND, SLC16A4, ABHD16B, PPP3CB, TOR1AIP2, HOXA6, LHFPL7, CDH10, MYT1L, MAPKAPK5, MDH2, ZNF143, MAPRE2, NDUFV2, DUSP6, LIMD2, ENTPD6, PLD3, CHCHD7, PTGES2, MRPL23, SI, RASA4B, ANKRD36C, SMARCA5, MYO1G, TMCO2, NPIPB15, OR2A7, TAFA5, ERCC6L2, GATA6, LAMP5, MEIS2, MARCHF2, RAB35, ELFN1, PYCR1, NODAL, LOC124900286, PIGG, RPRM, GALNT9, PRSS12, STN1, BHLHE22, RIPK4, SP9, KMT2E, ZNF503, IMP3, ZBTB42, ZNF536, ZNF787, MCM5, PARP2, OLFM4, ADGRB3, SLC49A4, STK32A, PRPH, AMFR, CAMK1G, POLG, SEC16B, E2F8, HAPSTR1, TRIM62, SNCAIP, LINGO1, CMIP, UBE2I, FEZF1, RPL24, RHOF, ZC3H14, PLPP2, FOXA2, MAN2C1, SLC35E1, NMNAT3, ZNF260, ANGPT2, GRID2, ARMC5, GOLGA8A, DACT3, TRIM8, ADNP2, COTL1, GPR157, DSCC1, SALL3, JAKMIP2, FGF9, MAP6D1, UMPS, BDNF, KDM7A, CNTNAP3C, IGSF11, ZNF414, VSTM2B, CD81, MISO1, ZNF768, THTPA, SNX7, MROH8, LBX1, IRF2BPL, RAB26, ZNF880, UBXN6, SLC9D1, GET4, SMIM1, GATA5, BAHCC1, CDH12, GTPBP4, ADORA3, NDUFAF8, NR2F1, OR13J1, PABPN1L, PTHLH, BCL11A, FAM20C, KCTD15, CEP295NL, ADGRL4, HAS2, RGL4, CD83, TRPS1, OLFML3, SLC25A29, PPP1R3B, HSD17B12, MUC3A, ZNF629, MAP3K4, FCGR2A, WRAP53, TRIM74, OGFRL1, PITHD1, PRL, DTNBP1, ALG12, MEIS1, RAB6A, BNIP3, TAFA3, HOXC5, MAPRE1, NCF2, TEDC2, HERPUD2, SLC15A4, GFER, TTC27, BACE2, GINS4, POT1, PSMD6, EVX1, AFDN, CTU2, AACS, ATP6V0E2, HOXC9, GMPR, MIMS1, ZNF132, ZRANB1, AKAP8L, MAGEB17, ZFAT, ZNF668, CCDC183, HEXIM1, TRIM39, CCNC, ZNF599, SAMD11, ADIRF, WASHC1, RBP1, SMARCA2, LOC102723475, AGAP9, NKD1, TERF1, ZNF383, CRYBA4, CFAP410, RPS2, IL17RB, TTC12, MUC20, RUBCN, PITPNB, ZFHX4, GINS2, ANKRD36B, ACSF3, GOLGA4

Column: peerj-08-10075-s002.xlsx-D6_vs_D0_up-id
Caption: were identified in D6 vs D0, D12 vs D0 and D18 vs D0 respectively (**File S2**)  DEmRNAs at D6, D12, D18 compared with D0  Click here for additional data file
Genes (353): MAP1A, ONECUT3, PARD3B, GREB1, TENM4, TSPAN11, DPYSL4, RFX4, MLLT3, TSHZ1, GREB1L, SORCS3, LRRC55, ACTA2, HOXB1, EFNA5, KCNJ6, SOX1, LRP2, TTC28, FOS, BAHCC1, ZEB2, KIRREL2, NGFR, NCOA6, TMEM169, PPFIA2, EFCC1, PPP1R14C, HYDIN, AMPH, IGFN1, PTPRD, COL2A1, PTCH1, PIK3R3, NRXN3, SOX5, DACH1, METRN, DCLK2, PTX3, MYLK, HOXA2, GOLGA8A, RTL5, ROBO2, GRIK3, NELL2, FNDC5, ELFN1, ZFHX3, MAP2K5, PLEKHG1, HES4, NTRK3, C1orf226, ME3, MAP2, RAI1, KALRN, SLC6A16, SMPD3, IGDCC3, TMEM47, NR2F1, COTL1, CD47, MECOM, SOX9, SARM1, APC2, ZNF423, PLCH2, SMAD3, SCRT2, CACNA1G, LAMP5, MAP6, PRDM8, FGFBP3, EPHB1, PRMT8, NKD1, CDH7, RGL1, COLGALT2, ARRDC4, DNAH2, NBPF9, NTRK2, SRRM4, LRIG1, LEF1, SHANK1, LMX1B, NCALD, MDGA1, ST8SIA1, CBX8, PHOX2B, ASXL3, ASIC1, ZNF503, HOXB4, S1PR1, CPS1, SLITRK1, FHOD3, SLIT1, ARK2C, LSAMP, PCDH17, CACNG4, CADM1, RHEX, TKTL1, RFX2, MEX3B, FZD3, ARNT2, DCC, FZD2, PNCK, SPON1, SDK2, NHLH1, DLL1, GPR173, SOX3, CRB2, EBF4, PAX3, DPYSL5, HS3ST3B1, TIAM1, NRCAM, NTNG2, CELSR2, NLRP1, PHC2, ADAM12, TIAM2, MAPK11, PAX2, P2RX3, TANC2, LRRC4, PLXNC1, BTG2, ONECUT1, CCDC92, RAB36, VAX2, EFNB3, ATP6V1B1, TSHZ2, LIX1, CLSTN2, STMN2, CNKSR3, ZNF248, PTCHD4, MN1, NCKAP5, BCORL1, MYO16, MEIS1, SCUBE3, CRABP1, FOXB1, DPF3, STMN4, FAM107A, LRRC4B, KLHDC8A, CREB5, TNFRSF19, LFNG, EPHB2, ARL4C, SKIDA1, CNTFR, NES, BAIAP2, PCDH19, TFAP2B, ARID3C, FHL1, UGT2B7, SKOR1, TUBA1A, MAPK15, NRG1, EFNB2, DMXL2, GAS1, PIK3C2B, SLC35F1, LHFPL6, MYBPC1, NCAN, ILDR2, ANKRD36C, KHDRBS2, HES5, CYP26B1, EGR3, PSD3, GLI3, SMOC1, APLP1, LMO3, DYNC2H1, BRSK2, ANGPT1, GPR153, NCAM1, SACS, PRSS12, EYA1, MAP1B, PYGO1, ONECUT2, STARD9, SCML1, PROX1, PRSS23, NNAT, FOSB, ZNF37A, HOXA1, ELAVL3, SLC6A9, TTYH1, FGF9, ADCYAP1R1, PLXNA2, EGR1, PHACTR3, CTNND2, HOXA3, TMEM132C, PTPRN2, PCDH8, ZFHX4, SOX21, ZNF521, WSCD1, ZC3H12C, BTBD17, RGMA, SRGAP3, CUEDC1, BOC, SLITRK5, PCBP4, NPPC, CXXC4, CD82, GALNT16, FRMPD3, NOS1AP, PTN, WLS, ROBO3, WASF3, POU3F3, EGR2, ZIC1, KCNC1, NR2F2, TRABD2A, TAGLN3, FGF14, PAPLN, FAT4, AFF3, FZD10, POU3F2, MAPK10, IRX3, NOVA2, NKX6-1, SPATA13, TENM2, BMERB1, GBX1, PKNOX2, FBLN7, HOXB2, PDE10A, VSTM2L, IRX5, PNMA2, SETBP1, SYBU, EPHA7, NKAIN4, PCDH18, NDNF, SCUBE2, VWCE, ZBTB16, SCD5, GYPC, JAG1, TLE4, HOXB9, C6orf118, GRIN2B, CFAP92, ST8SIA2, MAMLD1, CSRNP3, JAM2, DRP2, TSHZ3, EFNB1, GNG2, CELF3, SYTL4, RGS20, LONRF2, DENND6B, SOX11, TSPOAP1, C11orf87, CDH11, ATP1A2, HOXB3, SP9, KCNK10, ZNF703, DRAXIN, RASSF2, PRTG, SEMA5B, SLC1A2, NEFM, ARHGAP6, ADGRL2, ADGRG1, COL11A1, ZEB1, IRX1, MEIS2, NRIP1, ANKRD13B, DCX, IGSF11, SOBP

Column: peerj-08-10075-s002.xlsx-D6_vs_D0_down-id
Caption: were identified in D6 vs D0, D12 vs D0 and D18 vs D0 respectively (**File S2**)  DEmRNAs at D6, D12, D18 compared with D0  Click here for additional data file
Genes (707): ITGA9, MYOF, HRH2, ESYT3, FOXQ1, RGL3, TBC1D2, PGPEP1, ABTB2, SLC16A5, GSTO1, B3GNT7, BAMBI, TMT1A, COBL, CCDC69, EPHX3, CAPN12, GATA6, PCDH10, TRIM38, CBLC, GPX3, PCDH7, SPRY1, PDZK1, PFN1, OLFML2A, S100A16, OVOL1, MAL2, NANOG, ERBB3, MATN2, MEGF10, FAM174B, PCSK9, IRF6, RASGRP2, IFITM1, JARID2, RASGEF1A, QPCT, SDC4, SLC5A9, ACP5, FTL, PNPLA5, SYT7, MT1F, POLR3G, CYP26A1, SSC4D, GATM, TINAGL1, SERPINB6, NOS1, MMP25, GRB7, FHDC1, CAVIN3, RHOF, CD9, IL17RD, ITGB5, DUSP5, IRS4, LEFTY1, ECHDC3, COL1A1, TJP3, BICDL1, TMBIM1, MFAP4, GPR176, RASL12, HLA-DQB1, FLNB, ACKR3, IRF2BPL, CSPG4, PLEKHA6, IQSEC2, SLC52A3, FGD5, ARHGEF5, COL16A1, OAS3, PDE6G, ETV4, CHGA, CLDN6, PKP3, NFE2L3, CDC42BPG, TK1, HSPA2, BACE2, CLCNKA, CCKBR, SLC43A1, ITGA3, PHLDA1, HSPB8, MAF, ADCY2, IL27RA, ADRA2B, KIAA0040, ZSCAN10, MYL7, ATP8B3, OLFM2, GIPC3, OCIAD2, FGFR4, MCC, TTC39A, PFKP, PPP1R16B, RASSF10, S100A14, CAPN1, COL9A3, GATA4, DUSP4, MINDY2, KRT18, PPFIBP2, CER1, SLC7A8, ZBTB42, SOCS3, KLKB1, RGS5, RBM47, KCNK12, CYP11A1, FAM20C, TNNT1, GABRA5, BICDL2, HLA-DRB1, KCNE3, TMC6, FRAT2, STAT5A, IFITM3, SLC7A5, HP, ALS2CL, TLE6, MMP15, AP1M2, PPM1H, UNC5A, LBH, OSBP2, LAMC2, ITLN2, NLRP2, HEY2, CORO2A, PRDM1, GGT1, CHST15, TNC, VASH2, CDH1, LCK, TENT5B, TMEM132D, UNC13A, MMP24, FN1, PACSIN1, SERPINB9, CNMD, PIM2, CYP27A1, MT1E, RHOBTB3, ERBB2, CCM2L, DLC1, ARRB1, LRRN2, GPC4, MYLIP, TNIK, MLPH, APOA2, ASS1, GCHFR, N4BP3, PLSCR1, KCNK6, SACK1G, MYH14, KCNG1, LARGE2, SHC1, TC2N, MYL9, ZNF185, GRIN2D, FOXO1, LAPTM4A, LRRC8E, B3GNT9, DMKN, LEFTY2, ASAP3, BST2, PPP1R3B, TNNC1, ST14, CLDN7, C13orf42, CTSV, ACHE, EPHA8, SPRY4, EVX1, SLC9A7, ARFGEF3, MFGE8, KCNG3, KIF26A, RAB25, PDE4C, SHFL, C19orf85, LASP1, GOLT1A, NR3C1, RAB3D, C6orf132, MYO1D, TOR4A, MYO5B, MAP7, NODAL, ARHGAP27, SPINT1, GFPT2, EPN3, CLDN3, PHACTR2, VENTX, MATN3, ETS2, P3H2, GRM4, USHBP1, RHOD, DOCK8, RAB20, PPP2R2C, ESRP1, CARD11, CRB3, FAR2, LTBR, FGF19, HTATIP2, FBLIM1, TNFRSF12A, DPPA4, IER3, CFAP95, HHEX, TMCO4, TLE2, ACAP1, EPSTI1, TUBB2A, NANOGP8, TRIP10, IFNLR1, SHANK2, HAS3, SLC49A3, FGF17, ARHGAP40, CDC42EP1, GSDMD, APOC1, NCR1, EPS8L1, RAPGEF3, MROH1, GAL, ABHD12B, ZIC5, CDH3, STAP2, CLMP, C14orf132, ETV5, DSCAM, TRIM54, KRT8, PHETA2, SMAD7, ARHGEF19, HNF4A, MUC12, KRT19, TARS1, LZTS1, CYB561, GPR160, RRBP1, FOXH1, CD177, SYT12, EZR, ID1, BMP2, CCDC24, HSD11B2, PRDM14, LHX5, ICAM1, S1PR3, ANXA2, MUC4, CDCP1, SLCO2A1, PPL, SEPHS1, PRSS8, GRHL2, TRPA1, KRTCAP3, VSNL1, VANGL1, ADGRG5, NLRP12, FOXD3, PACSIN3, SKIL, TRIML2, RASAL1, MMP14, MOCOS, TRIM56, PARP14, AK4, IGFBP6, KIFC3, TUBA4A, PGGHG, MT1H, DHRS3, PIEZO1, LAMC3, NPR1, CRYM, A2ML1, PINK1, COL6A2, JADE2, CEBPB, SULT1A1, OLFML3, DIO3, A4GALT, GASK1B, APOA1, PYCARD, SIGIRR, FRAS1, RAP1GAP2, SCNN1A, GMPR, DSC2, FBLN2, SEMA6A, SHB, YBX2, NQO1, PSMB8, BMP4, RARG, HHLA1, TPST2, CDC50B, IFITM2, ARHGEF35, SELENOV, CAPN13, SYT6, SH2D3A, IGFBP4, L1TD1, HSPB1, RET, DSG2, DACT2, FXYD5, SAMD11, SPINT2, CRACR2B, SSTR1, MPP1, STAT6, POU5F1, BRINP1, LLGL2, NMRK2, DNMT3B, HMCN2, ICAM3, SNCB, ADM, TCIRG1, SACK1F, CCDC81, PCK2, MATK, PSD4, ITPR2, PRSS2, COL9A2, S100A11, ARL4D, RPRM, SHISA2, CST1, MAP3K21, STC1, IGFBP3, TESMIN, BSPRY, F10, TRIM14, CLDN19, GALNT6, RYR2, GSC, MYOZ3, ALPG, PMEPA1, GABRB3, FUT1, PAPSS2, TNFRSF8, SHISA3, ANOS1, CYP2S1, UNC5B, CARMIL2, CGNL1, PCDH1, ENG, KCNK1, ANKRD24, KCNK5, CD1D, LRAT, MT1G, ACTA1, RIMS4, ANGPTL4, PIM1, CNTNAP2, PPIC, CARD10, LMCD1, GATA3, EEF1A2, KEL, OSBPL10, SMAD6, FAM20A, TMPRSS2, PODXL, EPS8L2, SLC38A5, EPHX1, TNS2, FES, DEF6, RSPO4, EGLN3, ADAMTSL4, COL6A3, PDGFA, KDR, SOCS2, EPHA1, CARMIL1, EPCAM, FURIN, TMEM92, PTPN6, UTF1, FUT2, SOX17, APOBEC3D, OTX2, S100A10, YIPF2, USP43, ADAMTS8, PDLIM1, ESRP2, ENTREP1, SCGB3A2, MYO3A, TRNP1, CPXM2, STEAP3, TBX3, TGFB1, CGN, CHST9, SYNE4, IQGAP1, MIXL1, CPT1A, APOB, ARHGAP31, PGM1, PLEKHG4, TMEM125, RAB17, HNF1B, NPPB, CRIPTO, AFAP1L1, ZNF488, PHC1, PMAIP1, GRID2, POMC, SLC17A9, HPN, FLT1, TMEM102, ANXA11, KCND2, CXXC5, AMPD3, OVOL2, SERPINE2, LHFPL4, SMPDL3B, TES, DNAJB6, ITPRID1, TBC1D8, ALDH1A3, NDRG2, MMP9, ZBTB46, C3, USH1C, MLXIPL, MTARC2, CRYBG1, ACOXL, HMOX1, CCDC141, ARHGEF16, SELENOW, EMILIN2, FBXO2, MNX1, ICOSLG, EOMES, FOXA2, WFDC2, APOE, BMPER, SSH3, CXCL12, VASP, MUC3A, TERF1, UPP1, ARHGEF15, ANO9, VIL1, ABHD4, OGDHL, GUCA1A, TMEM200B, H4C16, PRSS16, VWDE, TIMP4, M1AP, AGPAT2, THY1, TNK1, CDA, GNA14, PLAAT5, GCNT1, NR2F6, PLEKHG6, CAPG, COL26A1, MYBPC2, ARHGAP4, FAM124A, RARRES2, CD34, PLPP2, LHX1, UAP1L1, ZIC2, ANKRD1, GPR78, MARVELD2, KRT7, FOXA3, THBS1, GDF3, EIF4E1B, SYNGR3, RHBDF2, DYSF, VAT1L, UBALD1, VRTN, PPP1R1B, ZDHHC23, TRAF3IP2, NIBAN1, MT2A, TAGLN, GPRC5C, PDZD2, PATJ, VWF, EXOC3L1, ACTC1, EHD2, SAMHD1, PLAAT3, FEZF1, FZD5, TAGLN2, TFCP2L1, MARVELD3, TUBA1C, GLB1L3, PPP1R14A, RCAN3, KLHDC7A, HAS2, CPZ, CACNA2D1, BCL11A, UGP2, IDO1, LAD1, ZFP42, COL23A1, RBPMS2, IGSF21, KCP, TNFRSF11A, MFSD6L, ECHDC2, ACAA2, FLRT2, ITM2C, IHH, LGALS1, ADAMTS16, KDF1, ERBB4, CHST8, ETS1, SOWAHD, HSPA12B, VAMP8, ARSL, HAPLN3, MYORG, ALPK3, SIX3, LRRK1, EDIL3, GPR37, CAVIN1, SLC2A3, SPMIP5, ATP12A, SLFN13, GDPD2, FHIP1A, EPPK1, ANKH, ANO1, CHST4, PGAM1, BOK, SERHL2, ITPR3, JDP2, LRATD2

Column: peerj-08-10075-s002.xlsx-D12_vs_D0_up-id
Caption: were identified in D6 vs D0, D12 vs D0 and D18 vs D0 respectively (**File S2**)  DEmRNAs at D6, D12, D18 compared with D0  Click here for additional data file
Genes (434): EDA2R, TSHZ1, COTL1, LONRF2, NR2F2, ZMAT3, NFASC, SNCG, SRGAP3, PARD3B, ZNF503, STMN4, LAMP5, MAP6, SCUBE2, MAP1A, TSHZ3, POU3F3, SCUBE3, PRDM8, HOXB6, PSD3, NDNF, H2BC11, SEPTIN4, INPP5D, SOX9, ZNF736, WNT7A, HES4, PYGO1, SETBP1, HOXA6, LHX3, SCRT2, ZFHX3, GRIP2, KLHDC8A, SLC12A2, NBPF1, RPS27L, MEOX1, TSPAN11, ASXL3, MYOM2, DPF3, LOC400499, PALLD, INSM1, METRN, RGS20, SVOP, LRP1B, HOXA1, ASTN1, NKX6-1, LFNG, DAAM1, FAS, CRTAC1, IL17D, TNFRSF10B, NEFL, MAPK12, IER5L, NES, PAX2, RAI1, ADGRG1, ZEB1, WNT5B, IGFN1, ATOH8, MEIS1, IGDCC3, STRA6, ST8SIA2, MPPED1, C6orf118, TPPP3, GLIS2, RFX3, PAX6, TGFB2, CHL1, LIPG, PLK3, IP6K3, RGS16, KCNH2, CCDC33, SESN2, PHC2, ILDR2, ZBTB16, NEFM, PCDH8, SLIT1, ACKR3, RIMBP2, NHLH1, SOX1, NEUROG2, DDIT3, AKAP6, HOXC5, ALK, VSTM4, HOXA5, ODC1, FABP7, HSPA6, HOXB8, NTRK2, ASIC1, MAP2, NEUROG1, ST18, TLE4, VXN, RHOU, ASIC4, ADRB2, SLC1A2, SPON1, VIM, EML6, PHACTR3, HOXA3, NAV3, EPHB3, INA, SLC1A4, OLIG1, SLC2A1, NGFR, NKX6-2, PTX3, HES6, RIN2, HOXD1, HOXB4, S1PR1, EBF1, HOXB9, TMEM176A, XKR7, ARNT2, HOXA2, IRX3, NCR3LG1, SP8, ANKRD13B, HOXB7, PIK3R3, TFDP2, TMEM176B, HS6ST2, NOS3, NOVA1, HOXB5, MAPK11, CRABP2, HOXA4, CXXC4, HOXD4, HOXB3, FNDC5, TAGLN3, FAM181A, CNR1, SPARCL1, SCRT1, PRMT8, VWA5B1, RTL5, OLIG2, CLSTN2, HOXB2, CUEDC1, TMEM120A, FGF9, PCDH19, ONECUT3, GBX2, KIRREL3, POU3F2, MKRN3, PNMA8C, NRIP1, NPPC, CDC42EP4, CELSR2, NCKAP5, P2RX3, INKA2, HOXC8, IRX5, CELF3, DCLK2, SP9, SNAP25, CLVS1, APLP1, SKAP2, MSX1, CPLX2, DTX4, VSX1, BRSK2, LRRC4, PIK3C2B, ELF4, DPYSL4, FGFBP3, DCX, EFNB1, SUSD6, NR2F1, RHBDL3, PROX1, BCL2, LSAMP, SYT11, BTG2, PNMA2, CHRNB4, SMOC1, FZD10, CBFA2T3, SLC18A3, DIRAS2, ABAT, CDH7, CCDC60, CDH4, SCML1, BAHCC1, DPYSL5, KCNC1, TMEM106C, DRD2, CTNND2, VWCE, HOXD3, COLGALT2, CYFIP2, ID4, CHRNA3, PCBP4, GAS1, TMEM132C, PDE8B, TMEM169, VSX2, ONECUT2, NCALD, DACH1, ABCB1, HOXD8, PLK2, ANTXR2, SLITRK5, SPOCK2, CDH11, PCDH18, RFX4, ZFP36L1, PLCH2, CREB5, APC2, RARB, SMPD3, HDAC9, NTRK1, SDK2, CACNG4, CADM3, FGF18, ONECUT1, FRMD4B, GRIA1, BAALC, HOXA7, PCSK2, ARRDC3, HOXC9, RASD1, CNTFR, ACKR1, EBF3, GRIK3, HOXC4, LYPD1, DNER, BAIAP2, LRATD1, DCC, CPLX1, POU3F4, NELL1, MOXD1, PAX8, ZNF703, PLIN4, HTR1D, CADM1, FHOD3, RASSF2, INSYN1, PTCH1, SOX3, AFF3, GPR20, ARHGAP6, MAP1B, RPRM, WDR86, HS3ST3A1, TUBA1A, ELAVL4, CDKN1A, GFRA1, NEDD9, TMEM132E, KCNJ12, HEYL, IRX1, CDX2, DLL1, RBM20, RGMA, CATSPERG, ELFN1, CAMK2N1, CRB2, MYO16, ARK2C, B4GALNT1, TTYH1, PTPRN2, HOXA9, LBX1, NID2, SNCAIP, OAF, GREB1, GREB1L, ISLR2, NRCAM, ADAMTS9, NOVA2, MGLL, ALDH1L1, ZEB2, CCDC92, MDGA1, CNTNAP3B, SRRM4, PRTG, NRARP, NCAM1, KALRN, ELAVL3, PRSS23, NIN, VAX2, LDB3, PLXNA2, PKNOX2, DLL3, NSG2, PLIN5, GALNT16, ELAVL2, CSPG5, ZC3H12C, CKB, CNTN2, RARA, MLLT3, LHX4, BOC, GRK5, TIMP3, HOXC6, PTCHD4, PAPPA, DLL4, CRACD, KLHL35, MAPK8IP2, FAM110B, SORCS3, HS3ST3B1, NKAIN4, FOXN4, SPNS2, PTGR3, PTCH2, PLEKHG1, MECOM, SLITRK1, LEF1, MEIS2, TSPAN18, FOXB1, FRMPD3, HOXB1, NEUROD1, ACTA2, CD47, IGFBPL1, STMN2, NEUROD4, FOXP4, H2AC8, RELN, TNFRSF19, LRP2, SPSB4, RBP1, TIE1, CDKN2C, TSHZ2, PLAGL1, HES5, EPB41L5, PDE10A, DBH, FZD9, ZHX1, DAZAP2, PPP1R14C

Column: peerj-08-10075-s002.xlsx-D12_vs_D0_down-id
Caption: were identified in D6 vs D0, D12 vs D0 and D18 vs D0 respectively (**File S2**)  DEmRNAs at D6, D12, D18 compared with D0  Click here for additional data file
Genes (729): HOOK2, ANKRD1, RASGEF1A, TRIM54, IHH, IER3, TNNT1, ETS1, HP, CYP2S1, KDF1, JPH1, COLEC12, HLA-DOA, GATA6, LRRK1, EIF4E1B, ESYT3, S100A14, CHST4, CRIPTO, PKP3, GATA4, SSC4D, PADI3, HSPA12B, IQSEC2, ARHGAP24, EPPK1, PPIC, TPM2, NFE2L3, COX6B2, UNC5D, FLRT2, CDH3, PRDM14, JARID2, GAL, PTH1R, NOS1, ZNF525, UNC5A, EHD2, FBN3, LHX5, SEMA6A, KCNK6, BSPRY, TNFAIP2, PIK3R5, GALNT17, SMPDL3B, EGFL7, NLN, PRKCZ, ICOSLG, EGLN3, CDC50B, LEFTY1, ZFP42, HAS2, FOXQ1, SLC16A3, VAT1L, B3GNT7, PDZD4, ARHGAP4, TNFRSF8, PGGHG, MCF2L2, TNC, ANO9, MYH14, GPRIN2, CARMIL2, RARRES2, CLDN6, MMP14, PSMB8, SLC9A5, CAPN1, TRANK1, PROCR, CGNL1, CCDC69, APOA1, IRF6, SLC17A9, MAF, PALM3, KIFC3, KLHDC7A, SEMA4A, C19orf85, IKBKE, RCAN3, PACSIN3, LDHD, CCKBR, ARHGEF35, HSPA2, SLC16A5, PCDH1, PODXL, APOA2, RTKN, ACTN3, PCDH7, EEF1A2, NYNRIN, CDA, LEFTY2, SLC5A9, ZNF488, TBC1D2, PPM1N, CBLC, STC1, CPXM2, HAPLN3, BMPER, M1AP, UNC93B1, FES, P3H2, BST2, CORO2A, LDHA, PHC1, MYL9, CTSV, VWA2, STEAP3, PKMYT1, CXCL12, FBLN2, FGD5, FAM174B, GRAMD1B, FOXH1, PRSS8, ATL3, PLAC9, TNK1, ZC3HAV1L, HAAO, HAPLN1, BCL11A, RRBP1, FXYD5, CLDN3, CHPF, EPCAM, KIFC2, TAGLN2, GSTO2, JADE2, CPT1A, CD177, TNNC1, TENT5B, TMEM200B, HES3, TNFSF12, SIX3, SEL1L3, TNS2, SYT12, LZTS1, CBR1, UNC13D, ECHDC3, ABI3, APOE, VSNL1, FEZF1, ICAM3, CAPN13, APOB, CAPG, MBP, ZSCAN10, PLCB2, ANOS1, CAPN12, SH2D4A, EDIL3, CEP170B, SLC22A23, RARG, CER1, CNMD, PCYT1B, HAS3, FHIP1A, ADAM19, SHANK2, SH2D3A, SERHL2, KRT18, PLEKHG5, GSC, USHBP1, MMP24, SLC43A1, ACOXL, GPR176, HTATIP2, CRYM, GIPC3, GLB1L3, SLC7A8, RBPMS2, KCND2, GDF3, MFSD6L, ITPR3, IFITM3, TC2N, OLFML3, LHFPL4, RNF125, FRZB, TUBA1C, MUC3A, ACOT11, C6orf132, KRT7, SCN5A, CRB3, COL9A3, CDC42BPG, LCK, EPS8L1, MYL7, CCDC24, PIP5KL1, MDN1, LRRC8E, AK4, ELK3, THY1, PIM2, CYB561, HEPH, TSGA10IP, IGLON5, OAS3, KCNK12, KCNK1, VWDE, TTC39A, EPHA8, FOXD3, DNMT3B, TMBIM1, MYL4, S100A11, NFE2, HTR3A, MYBPC2, MIXL1, STAT6, RET, CFLAR, GRB7, LAMC2, MPP1, SMAGP, TPM1, SDC4, L1TD1, SCNN1A, NDRG2, GPR160, SERPINB1, NQO2, BICDL2, PIEZO1, TLE6, A2ML1, EDA, CCDC141, PARVB, CDK18, RAB25, BCL11B, USH1C, BMP2, CDH1, CAMSAP3, PLEKHG4, DACT2, SERPINB6, ACTC1, CACNA2D2, MMP15, ADAM33, C1orf115, UAP1L1, RNF135, NLRP2, IRS4, LLGL2, EPHA1, PAMR1, DIO3, PITX2, F10, ERBB3, HRH2, RAPGEF3, KCNG3, TFCP2L1, RASL12, CDCP1, S100A10, AGPAT2, ALDH1A3, ACACB, IDO1, SELENOV, NQO1, SHFL, COL1A2, ADPRH, JAKMIP1, HSD11B2, B3GNT9, XKR8, PRODH, RHOD, CYBA, ARRB1, ACAP1, EVX1, VASP, C13orf42, SHC1, GRID2, MROH1, RASGRP2, CAVIN3, CFAP95, MAP7, TMEM132D, VANGL1, VRTN, OLFM2, PARP14, HLA-DQB1, OTOG, FOXB2, PRR15, PNPLA5, RIMS4, CLDN7, ABHD12B, COBL, SLFN13, IFITM1, DSG2, B3GALT5, SLC12A8, NMRK2, DSCAM, COL1A1, TERF1, SSNA1, FN1, TSTD1, PLAAT3, CPZ, FGF11, COMTD1, CTSC, TGFB1I1, FST, COL23A1, NODAL, PDE6G, IFNLR1, ACCS, SERPINE2, SLC4A3, MARVELD2, MUC4, RGS5, PAPSS2, FGF17, COL8A2, DOK4, EPSTI1, AFAP1L1, OPRD1, RASSF10, PLA2G2A, ENG, TRNP1, CST1, DMKN, BDKRB2, FBLIM1, GRHL2, RSPO4, LBH, KEL, NCR1, ZIC3, VIL1, RIPK4, STXBP2, B4GALNT3, FOXA2, ARHGAP40, PHETA2, TUBA4A, PPP1R3B, FHOD1, PTGIS, ARHGAP27, PLPP2, BRINP1, MAGI2, PACSIN1, PRKAR1B, ADGRG5, SPOCD1, POLR3G, LRRN2, SNCB, NLRP12, NANOG, KCNE3, KRT8, AIFM2, PPM1J, SACK1H, RNF43, OCIAD2, CD44, PPP1R1B, USP43, GNA14, CARMIL1, CD34, CD9, SACK1G, TMT1A, PAQR5, CTSZ, TESMIN, TRIML2, FIBCD1, SLC22A31, OVOL2, MRGPRF, CGN, SAMD11, PPP1R13L, MFAP4, PRRX1, KLF8, SAMHD1, TINAGL1, COL16A1, GABRB3, MYO5B, CLDN19, TMPRSS2, USP2, COL9A2, PMEPA1, SFRP1, NEK8, ROR1, MYCT1, CCDC81, APLNR, ECHDC2, HNF4A, FBXO2, OTX2, ZIC2, PCNX2, ADM, MYORG, ZHX2, ADAMTS4, SOX17, TMC6, SOX10, GRID2IP, TNFRSF11A, CRIP3, GALNT6, ERBB4, GARIN1B, C6orf141, LARGE2, CAVIN1, LDLRAP1, LASP1, ANKRD24, ETV4, BCL6B, GSDMD, LHX1, UGT3A2, HTRA3, FZD5, TRAF3IP2, RGL3, FOXA3, PPL, IFITM2, GRM4, NPPB, KIAA0040, LSR, TRIM14, TAGLN, CNTNAP2, SHISA2, HAND1, MATN3, SH3GL3, FAM20A, RAP1GAP2, ARSL, FURIN, GJA1, PFKP, ANXA11, ACTA1, SLC38A5, NTS, ARHGEF15, MICB, AGMAT, COL13A1, PMAIP1, AP1M2, OSBPL10, SLC52A3, SYT13, SCGB3A2, PCDH10, KRT19, ARAP3, FLNB, GPX3, EME2, UTF1, ITPR2, PYCARD, FRAT2, FUT1, KRTCAP3, ARFGEF3, CD74, ITPRID1, GRIK5, MT1G, SYNE4, ANPEP, THBS1, ZAP70, UGP2, FLT1, LAMC3, MAP3K21, CA11, SERINC5, ZNF185, A4GALT, TMCO4, BOK, ZIC5, MATK, HMOX1, COL6A2, CYB5R2, GRPR, MLPH, YBX2, WFDC2, RBM47, SPINT1, PLCG2, ADRA2B, ZDHHC23, RYR1, ERVMER34-1, OLFML2A, SSH3, TOR4A, PATJ, DOCK8, NPR1, POU5F1, CA12, SPRY4, VWF, VENTX, HHLA1, FAR2, OGDHL, NHERF2, SPMIP5, ARHGEF16, TNFRSF12A, ANGPTL4, RAB20, DPPA4, ZBTB42, HHEX, ATP12A, GATA3, UNC13A, EPHX3, GPC4, NMRAL1, MLXIPL, S1PR5, DENND2C, KSR2, CHP2, MMP25, RHOBTB3, PLEKHG6, NFIB, PPARGC1B, GUCA1A, PIK3CD, ARHGEF5, TMEM92, ARTN, PTPN6, FGFR4, EOMES, MFGE8, XYLT1, LAD1, COMT, THNSL2, ESRP2, PGM1, NBEAL2, COL6A3, IGFBP6, VILL, S100A16, MARVELD3, MYO15B, FAM20C, TMEM102, EGFLAM, RIPPLY3, CRYBG1, MYOZ3, SLC49A3, THBS2, LAMA2, TMT1B, PPFIBP2, NANOGP8, TCIRG1, LTBR, HPN, VASH2, SSTR1, FAM124A, DYSF, GPRC5C, KCP, ALS2CL, PLXND1, MEGF10, GPR78, RAB17, RHBDF2, UBALD1, RAB3B, RAB15, TBC1D8, TBX3, ESRP1, CLMP, CARD11, TLE2, CCDC88B, HMCN2, ARHGEF19, ST14, EMILIN2, AHNAK, TJP3, MYO5C, SERPINB9, APOC1, TRIM38, C3, SACK1F, ALPK3, GCNT1, SLCO2A1, TMEM125, ITGA3, TFAP2C, GALNT3, VAMP8, SLC2A3, POLR1G, TMEM37, RYR2, PIPOX, SYT6, ALPG, SLC6A6, GPSM3, KDR, LGALS1, ENTREP1, ANXA2, MAPK13, SPINT2, EVC2

Column: peerj-08-10075-s002.xlsx-D18_vs_D0_up-id
Caption: were identified in D6 vs D0, D12 vs D0 and D18 vs D0 respectively (**File S2**)  DEmRNAs at D6, D12, D18 compared with D0  Click here for additional data file
Genes (33): HOXA6, HOXA2, CHL1, CHAT, SLC6A5, NSG2, SLC35F4, EPHA3, ONECUT3, HOXA3, PRDM8, SCN3A, SLC18A3, STMN4, KLHL1, POU3F3, CYP26B1, SOX14, LBX1, SP9, HOXC9, HOXA7, DMRT3, VSX2, STMN2, TTC9B, GLRA2, ST18, LHX3, GRIA2, HOXD3, CNTN5, LRP1B

Column: peerj-08-10075-s002.xlsx-D18_vs_D0_down-id
Caption: were identified in D6 vs D0, D12 vs D0 and D18 vs D0 respectively (**File S2**)  DEmRNAs at D6, D12, D18 compared with D0  Click here for additional data file
Genes (34): MIXL1, L1TD1, ZFP42, GSDMD, SOX17, EPHA1, ETS1, DMKN, VRTN, CYP2S1, CBLC, ESRP1, FHIP1A, LEFTY2, ANKRD1, ACOXL, IDO1, CRIPTO, ACTC1, KLHDC7A, BST2, KRT18, GRHL2, CST1, LAD1, POU5F1, FLT1, ZSCAN10, CAVIN1, AP1M2, IFITM1, LCK, ARHGEF5, CER1
